Paper: PMC10877731
Source: Rummagene, which extracts columns of genes from supplementary tables. Genes are given as human symbols even where the study used another organism, and not in the table's order.

Column: pharmrev.123.001015.nxml-TABLE_1-GPCR
Genes (8): GPR156 CCR9 ADGRL4 GPRC5C GPRC5B ADGRL1 ADGRG1 GPR39
